Paper: PMC9369046
Gene lists read by software from the paper's tables and supplementary files (Rummagene). Names were converted to human gene symbols, whatever the organism studied; row order is not kept.

Column: ijms-23-08527.nxml--Human_Ortholog
Caption: Protein kinase A (Pka-C1) [32]. This is significant, because Pka-C1 mutants exhibit enhanced ARM (**Table 2**)  Phenotypic outcome of altered expression of genes involved in ARMHTR1AERC2CAMK2DCASKCDC42DDCINSPDE4BDRD2GRB2ROCK2HTR4PRKACAPRKCEGARNL3RRADLRRC1DBHWASACTR2ACTR3MCUMICU1HRASBRAFDRD5
Genes (26): ACTR2 ACTR3 BRAF CAMK2D CASK CDC42 DBH DDC DRD2 DRD5 ERC2 GARNL3 GRB2 HRAS HTR1A HTR4 INS LRRC1 MCU MICU1 PDE4B PRKACA PRKCE ROCK2 RRAD WAS
